Paper: PMC10612071
Source: Rummagene, which extracts columns of genes from supplementary tables. Genes are given as human symbols even where the study used another organism, and not in the table's order.

Column: viruses-15-02045.nxml--Unnamed_0
Genes (6): IL10 IL15 IL17A IL2 IL22 IL6
